Gene lists read by software from the paper's tables and supplementary files (Rummagene). Names were converted to human gene symbols, whatever the organism studied; row order is not kept.

Genes (178): ACTL6A, ACTL6B, ADIPOQ, APAF1, APC, ARAF, ARID2, ATF2, ATF4, ATF6B, AXIN1, AXIN2, BAD, BAX, BCL2, BCL2L1, BIRC5, BRAF, BRD7, CASP10, CASP12, CASP3, CASP8, CASP9, CCND1, CDC42, CDK4, CDK6, CDKN1A, CDKN2A, COX5A, COX5B, COX6C, COX7B, COX7C, CREB1, CREB3, CREB5, CTNNB1, CYC1, DDB1, DDB2, DDX3X, E2F1, E2F2, E2F3, EGFR, EGR2, EGR3, ELK1, EP300, ERN1, FADD, FOS, FRAT1, FRAT2, FZD2, FZD3, FZD4, FZD6, GAB1, GRB2, GSK3A, GSK3B, HGF, HMOX1, HRAS, HSPG2, IFIH1, IFNAR1, IGF1R, IKBKB, IKBKE, IKBKG, IL1A, IL1B, IL6, IL6R, INS, INSR, IRF3, IRF7, IRS1, IRS2, ITCH, JAK1, JUN, KRAS, LAMTOR5, LEF1, LEP, LEPR, MAP2K1, MAP2K2, MAP2K4, MAP3K1, MAP3K11, MAP3K5, MAVS, MET, MLX, MMP9, MT-CO1, MT-CO2, MTOR, MYC, NFATC1, NFATC2, NFATC3, NFATC4, NFE2L2, NFKB1, NFKBIA, NQO1, NR1H3, NRAS, PBRM1, PCNA, PKLR, PLCG1, PLCG2, POLK, PRKCA, PRKCB, PRKCG, PTEN, PTK2B, RAC1, RAF1, RB1, RELA, RIGI, RXRA, SDHD, SHC1, SHC2, SHC3, SHC4, SMAD2, SMAD4, SMARCB1, SMARCE1, SOCS3, SRC, STAT1, STAT2, STAT3, STAT4, STAT5A, STAT5B, STAT6, TBK1, TCF7, TCF7L1, TCF7L2, TERT, TGFA, TGFB1, TGFB2, TGFB3, TGFBR1, TGFBR2, TIRAP, TLR2, TLR3, TLR4, TNF, TNFRSF1A, TP53, TRAF2, UQCRFS1, VDAC3, WNT1, WNT11, WNT16, WNT2, WNT4, WNT6
Column: 43657_2024_188_MOESM3_ESM.xlsx-Sheet1-Unnamed_1

Paper: PMC12881232
